Paper: PMC4345992
Source: Rummagene, which extracts columns of genes from supplementary tables. Genes are given as human symbols even where the study used another organism, and not in the table's order.

Column: ijn-10-1463.pdf-8-Gene_name
Genes (20): CAT, ICAM1, VCAM1, HMOX1, NFE2L2, GCLM, GCLC, IL6, ACTB, CXCL8, SOD2, NOS2, NQO1, IL1B, EDN1, NOS3, CCL2, TXNRD1, TXN, TNF
